Paper: PMC9678500
Source: Rummagene, which extracts columns of genes from supplementary tables. Genes are given as human symbols even where the study used another organism, and not in the table's order.

Column: medi-101-e31791.nxml--Gene_name
Caption: disease were identified as potential targets of RPA in the treatment of RLS (Fig. **2**)  The overlapping targets of Radix Paeoniae Alba and Restless legs syndromeALBARBCHEBMP2CASP7GCKIF11MAPK1MAPK10STSTHRBTREM1TTRADAM17BACE1CASP3CDK5R1CES1CYP19A1DDX6EGFRESR1GBAMAOBMAPK14MAPK8NQO1PDE4BPIK3CGRORAGSTP1AKR1B1PDE5AAKT1AMY1CCTSDCYP2C9GSK3BGSRHSP90AA1HSPA8IGF1RNQO2NR3C2PPARGRENRTN4R
Genes (47): EGFR, RTN4R, NQO1, CYP2C9, HSP90AA1, MAPK10, TREM1, THRB, HSPA8, REN, BCHE, GSR, CDK5R1, CYP19A1, AKR1B1, PDE5A, ALB, PIK3CG, KIF11, AKT1, AR, TTR, STS, RORA, MAOB, IGF1R, MAPK8, ADAM17, ESR1, GC, NQO2, DDX6, GSTP1, PPARG, CASP7, AMY1C, GBA1, CTSD, BACE1, CES1, NR3C2, PDE4B, CASP3, MAPK1, MAPK14, GSK3B, BMP2
